Paper: PMC11749335
Gene lists read by software from the paper's tables and supplementary files (Rummagene). Names were converted to human gene symbols, whatever the organism studied; row order is not kept.

Column: lnac020.nxml--Human_primary_antibodies_used_in_this_study
Genes (15): AFP KIRREL2 SLC17A7 GFAP ZIC2 CALB1 PAX6 SOX2 NANOG ATOH1 VIM GBX2 MAP2 POU5F1 ATXN3
